Paper: PMC7185466 (part 2 of 2)
Source: Rummagene, which extracts columns of genes from supplementary tables. Genes are given as human symbols even where the study used another organism, and not in the table's order.

Column: mmc10.xls-Total_ID_s-2000-2011_Ingenuity_Systems_Inc_All_rights_reserved
Caption: by IPA, with other proteomes, namely nasal epithelia and bronchial epithelium, is available in **Table SD6**  Table SD6NE proteomes comparison
Genes (1413): A2M, AAAS, ABCA13, ABCA7, ABCB10, ABCB6, ABCB7, ABCB8, ABCC1, ABCC3, ABCC4, ABCD1, ABCD3, ABHD12, ABHD16A, ABHD6, ACAD9, ACADM, ACADS, ACADVL, ACAT1, ACBD3, ACCS, ACIN1, ACO1, ACO2, ACP2, ACSL1, ACSL3, ACSL5, ACTA2, ACTB, ACTBL2, ACTN1, ACTN4, ACTR2, ACTR3, ADAM10, ADAR, ADCYAP1, ADH1A, ADH1C, ADH7, AFG3L2, AGK, AGPAT3, AGPAT5, AGR2, AGR3, AHCY, AHNAK, AIFM1, AK1, AK2, AK3, AKAP4, AKR1A1, AKR1B10, AKR1C1, AKR1C2, AKR7A2, ALB, ALCAM, ALDH16A1, ALDH18A1, ALDH1A1, ALDH2, ALDH3A1, ALDH3A2, ALDH3B1, ALDH5A1, ALDH7A1, ALDH8A1, ALDH9A1, ALDOA, ALDOC, ALG1, ALG14, ALG2, ALG5, ALG9, ALOX15, ALOX5AP, ALPL, AMER2, ANK1, ANK3, ANPEP, ANXA1, ANXA11, ANXA2, ANXA3, ANXA4, ANXA5, ANXA6, ANXA7, AP1G1, AP2A1, AP3B1, APEX1, APOA1, APOC3, APOL2, APOOL, APRT, AQP5, ARCN1, ARF1, ARFGEF3, ARHGAP1, ARHGDIA, ARHGDIB, ARL6IP5, ARMC10, ARMCX3, ARPC2, ARPC3, ARPC4, ARSD, ASAH1, ASPH, ASS1, ATAD3A, ATIC, ATL3, ATP11C, ATP12A, ATP13A1, ATP1A1, ATP1B1, ATP1B3, ATP2A1, ATP2A2, ATP2A3, ATP2B1, ATP2B4, ATP2C1, ATP5F1A, ATP5F1B, ATP5F1C, ATP5ME, ATP5MF, ATP5MG, ATP5PB, ATP5PO, ATP6AP1, ATP6V0A1, ATP6V0A2, ATP6V0A4, ATP6V0C, ATP6V1A, ATP6V1E1, ATP7B, ATP8B1, ATP9A, AZGP1, B3GAT3, B3GNT3, B4GALT4, BASP1, BAX, BCAM, BCAP29, BCAP31, BCAS1, BDH1, BFSP1, BLVRB, BPI, BPIFA1, BPNT1, BRI3BP, BSG, C1QBP, C2CD2L, C3, C4A, C4BPA, C4BPB, CA2, CAD, CALML3, CALR, CALU, CAMP, CAND1, CANX, CAP1, CAPG, CAPN1, CAPN2, CAPN5, CAPNS1, CAPS, CAPZA1, CAPZB, CAST, CAT, CBR1, CBS, CBX3, CCAR2, CCDC17, CCDC47, CCDC51, CCDC57, CCDC78, CCDC81, CCND1, CCT2, CCT3, CCT4, CCT5, CCT8, CD14, CD38, CD44, CD47, CD59, CD63, CD74, CD81, CD82, CD9, CDC37, CDC50A, CDC50B, CDCP1, CDH1, CDIPT, CDS1, CDS2, CENPF, CEP135, CERS2, CFAP44, CFL1, CHCHD3, CHD4, CHDH, CIB1, CIMAP1B, CISD1, CISD2, CKAP4, CKB, CLCC1, CLDN1, CLDN3, CLIC1, CLIC6, CLINT1, CLPTM1, CLPTM1L, CLTA, CLTC, CLU, CMPK1, CNDP2, CNN1, CNNM3, CNOT1, CNP, COA3, COASY, COL1A2, COL7A1, COPA, COPB1, COPB2, COPS4, CORO1A, COX4I1, COX5A, COX5B, COX6C, COX7A2, COX7B, COXFA4, CP, CPD, CPT1A, CPT2, CROCC, CRYM, CRYZ, CS, CSF1, CSTB, CTNNA1, CTNNB1, CTNND1, CTSB, CTSD, CTSG, CTTN, CYB561, CYB5B, CYB5R1, CYB5R3, CYBA, CYBB, CYC1, CYFIP1, CYP1B1, CYP20A1, CYP2A6, CYP2J2, CYP2S1, CYP4B1, CYP4F11, CYP4F12, CYP4F2, DAD1, DARS1, DBNL, DCD, DCTN2, DDB1, DDOST, DDRGK1, DDX17, DDX18, DDX21, DDX39A, DDX3X, DDX5, DDX51, DDX6, DECR1, DERL1, DES, DGAT1, DHCR7, DHODH, DHRS13, DHRS3, DHRS7B, DHRS9, DHX15, DHX30, DHX9, DIDO1, DLAT, DLD, DLST, DMBT1, DMTF1, DNAH5, DNAH8, DNAH9, DNAJA3, DNAJB12, DNAJC11, DNAJC13, DSG2, DSG3, DSP, DUOX1, DUOX2, DYNC1H1, DYNC1I2, DYNC2H1, DYSF, ECE1, ECH1, ECHS1, ECI1, ECSIT, EEF1A1, EEF1B2, EEF1D, EEF2, EGFR, EHD2, EHD4, EHHADH, EIF3A, EIF3C, EIF4A1, EIF4B, EIF4G1, EIF4G2, ELANE, ELAPOR1, ELAVL1, ELMOD2, EMC1, EMC3, EMC6, EMD, ENDOD1, ENO1, ENO2, ENTPD3, EPB41L1, EPB42, EPCAM, EPHA2, EPHX1, EPPK1, EPRS1, EPX, ERAP1, ERBB2, ERGIC1, ERH, ERLIN1, ERLIN2, ERMP1, ERN2, ERO1A, ERP29, ERP44, ESYT1, ESYT2, ETFA, ETFDH, ETHE1, EVPL, EWSR1, EXD2, EZR, F11R, F3, FABP5, FAF2, FAM120A, FAM120B, FAM162A, FAM174A, FAM3C, FAM3D, FAM81B, FASN, FBL, FBP1, FDFT1, FDXR, FECH, FER1L6, FGA, FGB, FGG, FH, FKBP11, FKBP8, FLG2, FLNA, FLNB, FLOT1, FLOT2, FMO3, FN1, FUBP1, FUS, FUT2, FUT3, FUT6, FUT8, G3BP1, GAA, GALNT1, GALNT12, GALNT4, GALNT5, GALNT7, GANAB, GAR1, GCLC, GCN1, GDAP1, GDE1, GDI1, GDI2, GDPD3, GET1, GFPT1, GHITM, GLA, GLB1, GLCE, GLG1, GLIPR2, GLO1, GLUD1, GLUD2, GLUL, GNA11, GNAI1, GNAI2, GNAI3, GNAS, GNB1, GNG12, GNG13, GNG5, GOLGB1, GOLM1, GOLM2, GOLT1B, GOSR1, GOT2, GPAA1, GPD2, GPI, GPR107, GPX1, GSN, GSR, GSTA1, GSTK1, GSTO1, GSTP1, H1-0, H1-1, H1-2, H1-5, H2AC1, H2AC7, H2BC1, H2BC3, HACD3, HACL2, HADH, HADHA, HADHB, HBD, HBG1, HDGF, HDLBP, HEBP2, HEXB, HIBADH, HIBCH, HINT2, HK1, HLA-A, HLA-B, HLA-DQB1, HLA-DRA, HLA-DRB1, HLA-DRB3, HM13, HMGCL, HMGCS2, HMGN1, HMGN2, HMOX2, HNRNPA1, HNRNPA1L2, HNRNPA2B1, HNRNPA3, HNRNPC, HNRNPCL1, HNRNPD, HNRNPDL, HNRNPF, HNRNPH1, HNRNPH3, HNRNPK, HNRNPL, HNRNPM, HNRNPR, HNRNPU, HNRNPUL2, HOXA4, HOXB4, HP, HP1BP3, HSD11B2, HSD17B10, HSD17B11, HSD17B12, HSD17B13, HSD17B4, HSD17B8, HSP90AA1, HSP90AB1, HSP90B1, HSPA1L, HSPA2, HSPA4, HSPA5, HSPA8, HSPA9, HSPB1, HSPD1, HSPE1, HTATIP2, HTT, HYOU1, ICAM3, IDH1, IDH2, IDH3A, IFI16, IFITM1, IGF1R, ILF3, IMMT, IQGAP1, ITGA2, ITGA3, ITGA6, ITGAM, ITGAV, ITGB1, ITGB2, ITGB4, ITPR1, ITPR3, ITPRIP, IVL, JAGN1, JUP, KCNIP3, KCNJ5, KHSRP, KIAA1217, KIAA2013, KIDINS220, KIF5B, KPNB1, KRT1, KRT10, KRT13, KRT14, KRT15, KRT16, KRT17, KRT18, KRT19, KRT2, KRT23, KRT24, KRT3, KRT4, KRT5, KRT6A, KRT7, KRT8, KRT80, KRT9, KTN1, LAMP1, LAP3, LAS1L, LASP1, LBR, LCMT1, LCN2, LCP1, LDHA, LDHB, LEMD3, LETM1, LETMD1, LGALS3, LGALS3BP, LIMA1, LLGL2, LMAN1, LMAN2, LMF2, LMNA, LMNB1, LMNB2, LMO7, LNPK, LPCAT2, LPCAT3, LPCAT4, LPGAT1, LRBA, LRIG1, LRPPRC, LRRC47, LRRC59, LRRFIP1, LSR, LSS, LTA4H, LTF, LY6D, LYN, LYST, LYZ, M6PR, MACROH2A1, MAGT1, MAN2A1, MAOA, MAOB, MAP4, MAPK11, MARCKS, MARCKSL1, MATR3, MAX, MBOAT2, MCCC1, MCU, MDH1, MDH2, ME2, MFF, MFN2, MGAT1, MGAT2, MGST1, MGST2, MGST3, MICU2, MIER1, MLEC, MMGT1, MMP9, MNAT1, MNDA, MOGS, MPC2, MPO, MRPL15, MSN, MST1R, MT-ATP8, MT-CO2, MT-ND1, MT-ND4, MT-ND5, MTCH1, MTCH2, MTDH, MTFP1, MTLN, MUC1, MUC13, MUC16, MUC2, MUC4, MUC5AC, MUC5B, MVP, MX1, MXRA7, MYADM, MYBBP1A, MYF5, MYH10, MYH11, MYH14, MYH9, MYL12A, MYL6, MYO1B, MYO1C, MYO1D, MYO1G, MYO5B, MYO5C, MYO6, MYO7B, MYOF, NACA, NAGK, NAMPT, NANS, NAP1L4, NAPRT, NASP, NAT10, NAV3, NCEH1, NCF4, NCKAP1, NCLN, NCSTN, NDC1, NDE1, NDUFA12, NDUFA13, NDUFB10, NDUFB4, NDUFB6, NDUFB7, NDUFB8, NDUFC2, NDUFS1, NDUFS2, NDUFS3, NDUFS7, NDUFS8, NEB, NECTIN4, NEFL, NHERF1, NIBAN1, NIBAN2, NIPSNAP1, NIPSNAP2, NLN, NLRX1, NME1, NME3, NNT, NOLC1, NOMO1, NOMO2, NONO, NOP56, NOP58, NOS2, NPC1, NPEPPS, NPR3, NPTN, NQO1, NSDHL, NSF, NUCB1, NUCB2, NUCLEOLIN, NUDC, NUMA1, NUP155, NUP160, NUP188, NUP205, NUP210, NUP93, OAS2, OAT, OCIAD1, OCIAD2, ODF2, OGDH, OLA1, OPA1, OSBPL5, OSBPL8, OSTC, OTOR, OTUB1, OXA1L, OXCT1, P3H1, P4HB, PABPC1, PAFAH1B1, PARK7, PBXIP1, PCBP2, PCM1, PCNT, PCYOX1, PDCD11, PDCD6IP, PDCL, PDE1A, PDHB, PDIA3, PDIA4, PDIA6, PDLIM1, PDXDC1, PDXK, PEBP1, PELP1, PEX11B, PFKL, PFKP, PFN1, PGAM1, PGAM5, PGD, PGK1, PGLS, PGM1, PGRMC1, PGRMC2, PHB2, PHPT1, PI4K2A, PIGG, PIGO, PIGR, PKM, PKP1, PKP2, PKP3, PLD2, PLEC, PLLP, PLPP3, PLS1, PLXNB2, PML, PNN, PNPLA6, POC5, PODXL, POF1B, POR, POTEE, PPA1, PPA2, PPIB, PPL, PPOX, PPP1CA, PPP2R1A, PRAF2, PRDX1, PRDX2, PRDX3, PRDX4, PRDX5, PRDX6, PREB, PRKAR2A, PRKCSH, PRKDC, PRODH, PROM1, PROM2, PRPF19, PRPF6, PRPF8, PRRC2A, PRSS8, PRTN3, PSAP, PSEN1, PSMA1, PSMA3, PSMB2, PSMC2, PSMC3, PSMD14, PSMD2, PSME1, PSME2, PTBP1, PTDSS2, PTGES, PTGFRN, PTMA, PTMS, PTPMT1, PTPN1, PTPRC, PTPRJ, PYGB, QPCTL, QSOX1, RAB10, RAB11A, RAB13, RAB14, RAB1A, RAB21, RAB22A, RAB2A, RAB35, RAB37, RAB3C, RAB3D, RAB5A, RAB5B, RAB5C, RAB6A, RAB7A, RABGGTA, RAC1, RACK1, RAD23B, RAI1, RALA, RANBP2, RANBP3, RAP1A, RARS1, RBBP4, RBM14, RBMX, RBP4, RCN1, RDH10, RDH11, RDH14, REEP5, RER1, RETREG3, RETSAT, RHBDD2, RHOG, RHOT2, RMDN3, RMND1, RNASE3, RNF213, RNH1, RPL10, RPL10L, RPL11, RPL13, RPL14, RPL17, RPL18, RPL18A, RPL19, RPL23, RPL23A, RPL24, RPL26L1, RPL27A, RPL28, RPL3, RPL32, RPL34, RPL35, RPL35A, RPL4, RPL5, RPL6, RPL7, RPL8, RPLP2, RPN1, RPN2, RPS13, RPS14, RPS16, RPS18, RPS19, RPS20, RPS21, RPS23, RPS25, RPS27, RPS28, RPS3, RPS3A, RPS4X, RPS6, RPS7, RPS8, RPS9, RPSA, RRAS2, RRBP1, RSL1D1, RTN3, RTN4, RUVBL1, RUVBL2, S100A10, S100A11, S100A14, S100A16, S100A4, S100A6, S100A8, S100A9, S100P, SACK1H, SACM1L, SAFB, SAG, SAMHD1, SAMM50, SCAMP1, SCAMP2, SCAMP3, SCARB2, SCCPDH, SCEL, SCP2, SCRIB, SDC1, SDC4, SDHA, SDR16C5, SEC11A, SEC11C, SEC16A, SEC22B, SEC23IP, SEC61A1, SEC62, SEC63, SELENBP1, SELENOS, SELENOT, SERINC1, SERPINA1, SERPINB1, SERPINB2, SERPINB3, SERPINB4, SERPINB5, SET, SF3A3, SF3B1, SF3B3, SFN, SFPQ, SFXN1, SFXN2, SFXN3, SFXN4, SGPL1, SH3BGRL, SHMT2, SIGIRR, SLC12A2, SLC12A6, SLC12A7, SLC16A1, SLC16A3, SLC1A4, SLC1A5, SLC20A2, SLC25A1, SLC25A10, SLC25A11, SLC25A12, SLC25A13, SLC25A17, SLC25A20, SLC25A22, SLC25A24, SLC25A3, SLC25A35, SLC25A4, SLC25A40, SLC25A5, SLC25A6, SLC27A1, SLC27A2, SLC27A3, SLC27A4, SLC2A1, SLC2A14, SLC30A5, SLC30A7, SLC33A1, SLC35A1, SLC35A3, SLC35B2, SLC37A4, SLC3A2, SLC44A1, SLC44A2, SLC44A4, SLC4A1, SLC4A4, SLC5A1, SLC66A2, SLC67A1, SLC6A14, SLC75A1, SLC9A1, SMARCA2, SMARCA5, SMC1A, SMC3, SMPD2, SMPD3, SMPD4, SNAP23, SND1, SNRNP200, SNRNP70, SNRPD3, SNRPF, SNTN, SNX11, SNX16, SOAT1, SOD1, SOD2, SOD3, SORD, SORL1, SPAG6, SPATA18, SPCS2, SPCS3, SPEG, SPEN, SPTAN1, SPTBN1, SPTBN2, SRI, SRP68, SRPRA, SRPRB, SRRM2, SRRT, SRSF1, SRSF2, SRSF3, SRSF7, SSB, SSR1, SSR3, SSR4, ST13, ST14, ST3GAL4, STAT3, STEAP4, STIM1, STIM2, STING1, STIP1, STK11IP, STK4, STOM, STOML2, STOML3, STS, STT3A, STX12, STX18, STX4, STX5, STX7, STX8, STXBP3, SUCLA2, SUCLG1, SUCLG2, SULT2A1, SUN1, SUN2, SURF1, SURF4, SYNCRIP, SYNE1, SYNE2, SYNGR1, SYNGR2, SYNJ2BP, SYVN1, TACSTD2, TAGLN2, TALDO1, TAP1, TAP2, TAPBP, TAPBPL, TARDBP, TBC1D1, TBL2, TCIRG1, TCOF1, TCP1, TECR, TEX10, TF, TFRC, TGM2, THRAP3, TIMM17B, TIMM50, TJP2, TJP3, TKT, TLN1, TLR3, TM7SF2, TM9SF1, TM9SF2, TM9SF3, TM9SF4, TMBIM6, TMC4, TMCO1, TMED1, TMED10, TMED2, TMED4, TMED7, TMED9, TMEM109, TMEM126A, TMEM128, TMEM14C, TMEM165, TMEM192, TMEM205, TMEM214, TMEM231, TMEM33, TMEM43, TMEM63A, TMEM63B, TMEM65, TMEM67, TMEM87A, TMPO, TMPRSS11D, TMPRSS4, TMSB4X, TMT1A, TMTC3, TMUB1, TMX1, TMX3, TMX4, TOMM22, TOMM40, TOMM6, TOMM70, TOP2B, TOR1AIP1, TPBG, TPD52, TPI1, TPM1, TPM3, TPM4, TPP1, TPPP3, TRAM1, TRIM28, TRIM29, TRIM56, TRIP11, TRIP12, TRPM4, TSGA10, TSPAN3, TST, TTN, TTR, TUBA1A, TUBA1C, TUBB, TUBB1, TUBB2A, TUBB4B, TUFM, TUSC3, TXN, TYMP, TYW2, U2AF1, UBA1, UBC, UBE2N, UBR4, UBXN1, UBXN4, UFL1, UGDH, UGGT1, UGT1A6, UGT2A1, UNC93B1, UPK3BL1, UQCRB, UQCRC1, UQCRC2, UQCRFS1, UQCRQ, USE1, USO1, USP5, USP9X, UTRN, VAMP2, VAMP8, VANGL1, VAPA, VARS1, VASP, VAT1, VCL, VCP, VDAC1, VDAC2, VDAC3, VIM, VPS13C, VTI1B, VWA8, WARS1, WASHC4, WDR1, WFS1, XRCC5, XRCC6, YARS2, YBX1, YBX3, YIF1A, YIPF3, YIPF6, YME1L1, YWHAB, YWHAE, YWHAG, YWHAH, YWHAZ, ZDHHC13, ZG16B, ZMPSTE24, ZNF185, ZSCAN31

Column: mmc10.xls-B-Unnamed_2
Caption: by IPA, with other proteomes, namely nasal epithelia and bronchial epithelium, is available in **Table SD6**  Table SD6NE proteomes comparison
Genes (53): ACADM, ACTB, AKR1A1, AKR1C2, ALB, ALDH1A1, ALDH8A1, ANXA1, ANXA2, ANXA5, ARHGDIA, ATP11C, ATP5F1B, BPIFA1, BPNT1, CALR, CAPS, CCDC81, CENPF, CMPK1, CTSB, CTSD, DES, ECHS1, ENO1, ERP29, GLUD2, GSTP1, HSPA5, HSPA8, HSPA9, HSPB1, HSPD1, KRT19, KRT5, KRT8, MAX, MYO1G, NDUFS3, P4HB, PARK7, PDIA3, PRDX1, PRDX2, PRDX6, SERPINB3, SOD2, SRI, TPM3, TUBA1C, TUBB, TUFM, TYW2

Column: mmc10.xls-C-Unnamed_2
Caption: by IPA, with other proteomes, namely nasal epithelia and bronchial epithelium, is available in **Table SD6**  Table SD6NE proteomes comparison
Genes (51): ACCS, APOC3, ATP6V1A, BFSP1, C4BPB, CBS, CCND1, CIB1, COPS4, CSF1, CTSB, DMTF1, EHD2, ENO2, GLA, GNG13, HLA-A, HLA-B, HSPA1L, KCNIP3, KCNJ5, LCMT1, MAPK11, MIER1, MNAT1, MYF5, NCF4, NDE1, NEFL, NPR3, OTOR, P3H1, PDCL, PDE1A, PGD, PHPT1, PRKAR2A, PSMD14, PSME1, RAB3C, RABGGTA, RANBP3, SAG, SERPINB2, SLC12A6, SNX11, SNX16, SOD3, STK4, SULT2A1, ZSCAN31

Column: mmc10.xls-D-Unnamed_2
Caption: by IPA, with other proteomes, namely nasal epithelia and bronchial epithelium, is available in **Table SD6**  Table SD6NE proteomes comparison
Genes (22): ADCYAP1, APOA1, ARHGDIB, BPIFA1, CMPK1, ERP29, FGG, GDI1, GLO1, GSTP1, KRT8, NME1, PARK7, PDHB, PPA1, PRDX2, PSME1, RBP4, SERPINA1, SOD1, TTR, UQCRC1

Column: mmc9.xls-a-Unnamed_2
Caption: protein (% mol), highlighting here the top 100 most abundant proteins in both subproteomes (**Table SD5a/b**)  Table SD5Most abundant proteins in NE proteome according to % mol of emPAI index
Genes (99): ACO2, ACTA2, ADH7, ADIRF, AGR2, ALB, ALDH1A1, ALDH2, ALDH3A1, ALDOA, ALOX15, ANXA1, ANXA2, ANXA5, ARHGDIB, ATP5F1B, BASP1, BLVRB, BPIFB1, CA1, CALM1, CAPS, CES1, CMPK1, CSTB, CTSB, CTSD, CYCS, ENO1, GAPDH, GSN, GSTA1, GSTK1, GSTP1, H2AC1, H4C1, HBA1, HBB, HBD, HNRNPA2B1, HNRNPK, HSP90AA1, HSP90B1, HSPA1A, HSPA5, HSPA8, HSPA9, HSPB1, HSPD1, HSPE1, IDH2, KRT18, KRT19, KRT5, KRT7, KRT8, LCN2, LGALS3, MDH2, NPM1, P4HB, PDIA3, PDIA4, PFN1, PGAM1, PGD, PGK1, PKM, PPIA, PRB3, PRDX1, PRDX2, PRDX5, PRDX6, PTMA, PTMS, RPLP2, RPS14, RPS21, RPS28, S100A10, S100A11, S100A12, S100A4, S100A6, S100A8, S100A9, S100P, SERPINB3, TAGLN2, TALDO1, TMSB4X, TPI1, TUBA1A, TXN, VIM, YWHAB, YWHAE, YWHAZ

Column: mmc9.xls-b-Unnamed_2
Caption: protein (% mol), highlighting here the top 100 most abundant proteins in both subproteomes (**Table SD5a/b**)  Table SD5Most abundant proteins in NE proteome according to % mol of emPAI index
Genes (100): ALOX15, ANXA1, ANXA2, ATP1A1, ATP5ME, ATP5MF, ATP5MG, ATP5PB, ATP5PD, BASP1, BCAP31, CD9, CDIPT, CISD1, CLDN1, COX4I1, COX5B, COX6C, CTSG, CYB5R1, CYB5R3, DAD1, DHRS7B, EPHX1, FAM3D, GHITM, GNG12, GOLT1B, H2AC1, H2BC3, H4C1, HBA1, HBB, HM13, KRT1, KRT10, KRT19, KRT5, KRT8, LGALS3, MGST1, MGST2, MICOS10, MT-ATP8, MT-CO2, MTCH2, NDUFA13, NDUFB10, NDUFB4, OCIAD1, PGRMC1, PHB1, PHB2, PLGRKT, PRDX1, PRXL2A, PTGES, RPL13, RPL18, RPL19, RPL7, RPS14, RPS16, RPS17, RPS18, RPS24, RPS25, RPS3, RPS8, RPS9, SEC22B, SLC25A1, SLC25A11, SLC25A3, SLC25A4, SLC25A5, SLC2A1, SPCS1, SPCS3, SQOR, SSR4, STOM, STOML2, TACSTD2, TMCO1, TMED10, TMED9, TMEM109, TMEM14C, TOMM6, TUBA1A, TUBB2A, UQCRB, UQCRC2, UQCRQ, VAMP8, VDAC1, VDAC2, VDAC3, ZMPSTE24

Column: mmc6.xls-HPRD-gene_Symbol
Caption: (oNE), resulting in a net identification of 1482 unique NE proteins (Fig. 1 , **Table SD2**)  Table SD2NE Proteome annotation
Genes (1294): A2M, AAAS, ABCA13, ABCA7, ABCB10, ABCB6, ABCB7, ABCB8, ABCC1, ABCC3, ABCC4, ABCD1, ABCD3, ABHD12, ABHD16A, ABHD6, ACAD9, ACADM, ACADS, ACADVL, ACAT1, ACBD3, ACIN1, ACO1, ACO2, ACP2, ACSL1, ACSL3, ACSL5, ACTA2, ACTB, ACTN1, ACTN4, ACTR2, ACTR3, ADAM10, ADAR, ADH1A, ADH1C, ADIRF, AFG3L2, AGK, AGPAT3, AGPAT5, AGR2, AGR3, AHCY, AHNAK, AIFM1, AK1, AK2, AK3, AKAP4, AKR1A1, AKR1B10, AKR1C1, AKR1C2, AKR7A2, ALB, ALCAM, ALDH18A1, ALDH1A1, ALDH2, ALDH3A1, ALDH3A2, ALDH3B1, ALDH5A1, ALDH7A1, ALDH9A1, ALDOA, ALDOC, ALG1, ALG14, ALG2, ALG5, ALG9, ALOX15, ALOX5AP, ALPL, ANK1, ANK3, ANPEP, ANXA1, ANXA11, ANXA2, ANXA3, ANXA4, ANXA5, ANXA6, ANXA7, AP1G1, AP2A1, AP3B1, APEX1, APMAP, APOA1, APOL2, APOOL, APRT, AQP5, ARCN1, ARF1, ARFGEF3, ARHGAP1, ARHGDIA, ARHGDIB, ARL6IP5, ARMCX3, ARPC2, ARPC3, ARPC4, ARSD, ASAH1, ASPH, ASS1, ATAD3A, ATIC, ATP12A, ATP13A1, ATP1A1, ATP1B1, ATP1B3, ATP2A1, ATP2A2, ATP2A3, ATP2B1, ATP2B4, ATP2C1, ATP5F1A, ATP5F1B, ATP5F1C, ATP5ME, ATP5MF, ATP5MG, ATP5PB, ATP5PD, ATP5PO, ATP6AP1, ATP6V0A1, ATP6V0A2, ATP6V0A4, ATP6V0C, ATP6V1A, ATP6V1E1, ATP7B, ATP8B1, ATP9A, B3GAT3, B3GNT3, B4GALT4, BASP1, BCAM, BCAP29, BCAP31, BCAS1, BDH1, BLVRB, BPI, BPIFA1, BPIFB1, BPIFB4, BRI3BP, BSG, C1QBP, C2CD2L, C3, C4A, C4BPA, CA1, CA2, CAD, CALM2, CALML3, CALR, CALU, CAMP, CAND1, CANX, CAP1, CAPG, CAPN1, CAPN2, CAPN5, CAPNS1, CAPS, CAPZA1, CAPZB, CAST, CAT, CBR1, CBX3, CCAR2, CCDC170, CCDC47, CCT2, CCT3, CCT4, CCT5, CCT8, CD14, CD38, CD44, CD47, CD59, CD63, CD74, CD81, CD82, CD9, CDC37, CDC50A, CDC50B, CDCP1, CDH1, CDIPT, CDS1, CDS2, CEACAM5, CEP128, CEP135, CERS2, CES1, CES2, CFL1, CHCHD3, CHD4, CHDH, CHTOP, CISD1, CKAP4, CKB, CKMT1B, CLDN1, CLDN3, CLIC1, CLIC6, CLINT1, CLTA, CLTC, CLU, CMPK1, CNDP2, CNN1, CNP, COASY, COG5, COL1A2, COL7A1, COPA, COPB1, COPB2, CORO1A, COX4I1, COX5A, COX5B, COX6C, COX7A2, COX7B, COX7C, COXFA4, CP, CPD, CPT1A, CPT2, CROCC, CRYM, CRYZ, CS, CSTB, CTNNA1, CTNNB1, CTNND1, CTSB, CTSD, CTSG, CTTN, CYB561, CYB5B, CYB5R3, CYBA, CYBB, CYBC1, CYC1, CYCS, CYFIP1, CYP1B1, CYP2A6, CYP2J2, CYP2S1, CYP4B1, CYP4F11, CYP4F12, CYP4F2, DAD1, DARS1, DBNL, DCD, DDB1, DDOST, DDRGK1, DDX17, DDX18, DDX21, DDX39A, DDX3X, DDX5, DDX51, DDX6, DECR1, DEFA1, DERL1, DES, DGAT1, DHCR7, DHODH, DHRS3, DHRS7, DHRS9, DHX15, DHX30, DHX9, DIDO1, DLAT, DLD, DLST, DMBT1, DNAH5, DNAH8, DNAH9, DNAJA3, DNAJB12, DNAJC11, DNAJC13, DSG2, DSG3, DSP, DUOX1, DUOX2, DYNC1H1, DYNC1I2, DYSF, ECE1, ECH1, ECHS1, ECI1, EEF1A1, EEF1B2, EEF1D, EEF2, EGFR, EHD4, EHHADH, EIF3A, EIF3C, EIF4A1, EIF4A3, EIF4B, EIF4G1, EIF4G2, ELANE, ELAVL1, ELMOD2, EMC1, EMC3, EMC6, EMC7, EMD, ENO1, ENTPD3, EPB41L1, EPB42, EPCAM, EPHA2, EPHX1, EPPK1, EPRS1, EPX, ERBB2, ERGIC1, ERH, ERICH5, ERLIN1, ERLIN2, ERMP1, ERN2, ERO1A, ERP29, ERP44, ESYT1, ESYT2, ETFA, ETFDH, ETHE1, EVPL, EWSR1, EXD2, EZR, F11R, F3, FABP5, FAF2, FAM120A, FAM162A, FAM174A, FAM3C, FAM3D, FAM81B, FASN, FBL, FBP1, FCGBP, FDFT1, FDXR, FECH, FGA, FGB, FGG, FH, FKBP11, FKBP8, FLNA, FLNB, FLOT1, FLOT2, FMO3, FN1, FUBP1, FUS, FUT2, FUT3, FUT6, FUT8, G3BP1, GAA, GALNT1, GALNT12, GALNT4, GALNT5, GALNT7, GANAB, GAPDH, GAR1, GATD3, GCLC, GCN1, GDAP1, GDI2, GDPD3, GET1, GFPT1, GHITM, GLB1, GLCE, GLG1, GLIPR2, GLUD1, GLUL, GNA11, GNAI1, GNAI2, GNAI3, GNAS, GNB1, GNG12, GNG5, GOLGB1, GOLM1, GOLT1B, GOSR1, GOT2, GPAA1, GPD2, GPHRA, GPI, GPR107, GPX1, GSN, GSR, GSTA1, GSTK1, GSTO1, GSTP1, H1-0, H1-1, H1-2, H1-5, H2AC1, H2AC4, H2AC7, H2BC1, H2BC3, H3-4, H3C6, H4C16, HADH, HADHA, HADHB, HBA1, HBB, HBD, HBG1, HDGF, HDLBP, HEBP2, HEXB, HIBADH, HID1, HINT2, HK1, HLA-B, HLA-DQB1, HLA-DRA, HM13, HMGCL, HMGCS2, HMGN1, HMGN2, HMOX2, HNRNPA1, HNRNPA2B1, HNRNPA3, HNRNPC, HNRNPCL1, HNRNPD, HNRNPF, HNRNPH1, HNRNPH3, HNRNPK, HNRNPM, HNRNPR, HNRNPU, HNRNPUL2, HOXA4, HOXB4, HP, HSD11B2, HSD17B10, HSD17B11, HSD17B12, HSD17B13, HSD17B4, HSD17B8, HSP90AA1, HSP90AB1, HSP90B1, HSPA1B, HSPA1L, HSPA2, HSPA4, HSPA5, HSPA8, HSPA9, HSPB1, HSPD1, HSPE1, HTATIP2, HTT, HYOU1, ICAM3, IDH1, IDH2, IDH3A, IFI16, IFITM1, IGF1R, ILF2, ILF3, IMMT, IQGAP1, ITGA2, ITGA3, ITGA6, ITGAM, ITGAV, ITGB1, ITGB2, ITGB4, ITPR1, ITPR3, IVL, JUP, KHSRP, KIAA1217, KIF5B, KPNB1, KRT1, KRT10, KRT13, KRT14, KRT15, KRT16, KRT17, KRT18, KRT19, KRT2, KRT23, KRT3, KRT4, KRT5, KRT6A, KRT7, KRT8, KRT9, KTN1, LAMP1, LAMTOR1, LAP3, LAS1L, LASP1, LBR, LCN2, LCP1, LDHA, LDHB, LEMD3, LETM1, LGALS3, LGALS3BP, LIMA1, LLGL2, LMAN1, LMAN2, LMNA, LMNB1, LMNB2, LMO7, LNPK, LPCAT2, LPCAT3, LPCAT4, LPGAT1, LRBA, LRIG1, LRPPRC, LRRC47, LRRC59, LRRFIP1, LSR, LSS, LTA4H, LTF, LY6D, LYN, LYST, LYZ, M6PR, MACROH2A1, MAN2A1, MAOA, MAOB, MAP4, MARCKS, MARCKSL1, MATR3, MBOAT2, MCCC1, MCEMP1, MDH1, MDH2, ME2, MFN2, MGAT1, MGAT2, MGST1, MGST2, MGST3, MICA, MICU2, MLEC, MMP9, MNDA, MPC2, MPO, MRPL15, MSN, MST1R, MTCH1, MTCH2, MTDH, MTX1, MUC1, MUC13, MUC2, MUC4, MVP, MX1, MXRA7, MYADM, MYBBP1A, MYDGF, MYH10, MYH11, MYH14, MYH9, MYL6, MYO1B, MYO1C, MYO1D, MYO5B, MYO5C, MYO6, MYOF, NACA, NAGK, NAMPT, NANS, NAP1L4, NASP, NAT10, NCEH1, NCKAP1, NCLN, NCSTN, NDC1, NDUFA12, NDUFA13, NDUFA9, NDUFB10, NDUFB4, NDUFB6, NDUFB7, NDUFB8, NDUFC2, NDUFS1, NDUFS2, NDUFS3, NDUFS7, NDUFS8, NEB, NHERF1, NIBAN1, NIBAN2, NIPSNAP1, NIPSNAP2, NLN, NME3, NNT, NOLC1, NONO, NOP56, NOS2, NPC1, NPEPPS, NPM1, NPTN, NQO1, NSDHL, NSF, NUCB1, NUCB2, NUCLEOLIN, NUDC, NUMA1, NUP155, NUP160, NUP205, NUP210, NUP93, OAS2, OAS3, OAT, OBSCN, OGDH, OLA1, OPA1, OSBPL5, OSBPL8, OTUB1, OXA1L, OXCT1, P4HB, PABPC1, PAFAH1B1, PARK7, PCBP1, PCBP2, PCM1, PCNT, PCYOX1, PDCD11, PDHA1, PDIA3, PDIA4, PDIA6, PDLIM1, PDXK, PEBP1, PELP1, PEX11B, PFKL, PFKP, PFN1, PGAM1, PGD, PGK1, PGLS, PGM1, PGRMC1, PGRMC2, PHB1, PHB2, PIGG, PIGO, PIGR, PKM, PKP1, PKP2, PKP3, PLD2, PLEC, PLGRKT, PLLP, PLPP3, PLS1, PML, PNN, POC5, PODXL, POF1B, POR, PPA2, PPIA, PPIB, PPL, PPOX, PPP1CA, PPP2R1A, PRAF2, PRB3, PRDX1, PRDX2, PRDX3, PRDX4, PRDX5, PRDX6, PREB, PRG4, PRKAR2A, PRKCSH, PRKDC, PRODH, PROM1, PRPF19, PRPF6, PRPF8, PRRC2A, PRSS8, PRTN3, PRXL2A, PSAP, PSEN1, PSMA1, PSMA3, PSMB2, PSMC2, PSMC3, PSMD2, PSME1, PSME2, PTBP1, PTDSS2, PTGES, PTGFRN, PTMA, PTMS, PTPN1, PTPRC, PTPRJ, PYGB, QSOX1, RAB10, RAB11A, RAB13, RAB14, RAB1A, RAB1B, RAB21, RAB22A, RAB2A, RAB35, RAB37, RAB3D, RAB5A, RAB5B, RAB5C, RAB6A, RAB7A, RABL6, RAC1, RACK1, RAD23B, RAI1, RALA, RANBP2, RAP1A, RARS1, RBBP4, RBM14, RBMX, RCN1, RDH11, RDH14, REEP5, RER1, RETSAT, RHOG, RHOT2, RMDN3, RMND1, RNASE3, RNF170, RNF213, RNH1, RPL10, RPL10A, RPL10L, RPL11, RPL12, RPL13, RPL14, RPL17, RPL18, RPL18A, RPL19, RPL21, RPL23, RPL23A, RPL24, RPL26L1, RPL27A, RPL28, RPL29, RPL3, RPL32, RPL34, RPL35, RPL35A, RPL4, RPL5, RPL6, RPL7, RPL7A, RPL8, RPLP0, RPLP2, RPN1, RPN2, RPS13, RPS14, RPS15A, RPS16, RPS17, RPS18, RPS19, RPS2, RPS20, RPS21, RPS23, RPS24, RPS25, RPS27, RPS27L, RPS28, RPS3, RPS3A, RPS4X, RPS6, RPS7, RPS8, RPS9, RPSA, RRAS2, RRBP1, RSL1D1, RTN3, RTN4, RUVBL1, RUVBL2, S100A10, S100A11, S100A14, S100A16, S100A4, S100A6, S100A8, S100A9, S100P, SAFB, SAMHD1, SAMM50, SCAMP1, SCAMP2, SCAMP3, SCARB2, SCCPDH, SCEL, SCP2, SCRIB, SDC1, SDC4, SDHA, SEC11A, SEC11C, SEC22B, SEC23IP, SEC24C, SEC61A1, SEC62, SEC63, SELENBP1, SERINC1, SERPINA1, SERPINB1, SERPINB3, SERPINB4, SERPINB5, SET, SF3A3, SF3B1, SF3B3, SFN, SFPQ, SFXN1, SFXN2, SFXN3, SFXN4, SGPL1, SH3BGRL, SHMT2, SIGIRR, SLC12A2, SLC12A6, SLC12A7, SLC16A1, SLC16A3, SLC1A4, SLC1A5, SLC22A4, SLC25A1, SLC25A10, SLC25A11, SLC25A12, SLC25A13, SLC25A17, SLC25A20, SLC25A22, SLC25A3, SLC25A4, SLC25A5, SLC25A6, SLC27A1, SLC27A2, SLC27A3, SLC27A4, SLC2A1, SLC2A14, SLC33A1, SLC35A1, SLC35A3, SLC35B2, SLC35F6, SLC37A4, SLC3A2, SLC44A1, SLC44A2, SLC44A4, SLC4A1, SLC4A4, SLC5A1, SLC67A1, SLC6A14, SLC9A1, SMARCA2, SMARCA5, SMC1A, SMC3, SMPD2, SMPD3, SMPD4, SNAP23, SND1, SNRNP200, SNRNP70, SNRPD3, SNRPF, SOAT1, SOD1, SOD2, SORD, SORL1, SPAG6, SPATA18, SPCS1, SPCS2, SPCS3, SPEN, SPTAN1, SPTBN1, SPTBN2, SQOR, SRP68, SRPRA, SRPRB, SRRM2, SRSF1, SRSF2, SRSF3, SRSF7, SSB, SSR1, SSR3, SSR4, ST13, ST14, ST3GAL4, STAT3, STIM1, STIM2, STING1, STIP1, STOM, STOML2, STOML3, STS, STT3A, STT3B, STX12, STX18, STX4, STX5, STX7, STX8, STXBP3, SUCLA2, SUCLG1, SUCLG2, SUN1, SUN2, SURF1, SURF4, SYNCRIP, SYNE1, SYNE2, SYNGR1, SYNGR2, SYNJ2BP, SYVN1, TACSTD2, TAGLN2, TALDO1, TAP1, TAP2, TAPBP, TAPBPL, TBC1D1, TBL2, TCIRG1, TCOF1, TCP1, TECR, TEX10, TF, TFRC, TGM2, TGOLN2, THRAP3, TIMM17B, TIMM50, TIMMDC1, TJP2, TJP3, TKT, TLN1, TLR3, TM7SF2, TM9SF1, TM9SF2, TM9SF3, TM9SF4, TMBIM6, TMCO1, TMED1, TMED10, TMED2, TMED4, TMED7, TMED9, TMEM109, TMEM126A, TMEM128, TMEM14C, TMEM165, TMEM245, TMEM259, TMEM33, TMEM63A, TMEM63B, TMEM65, TMEM67, TMPO, TMPRSS11D, TMPRSS4, TMSB4X, TMT1A, TMTC3, TMUB1, TMX1, TMX3, TMX4, TOMM22, TOMM40, TOMM70, TOP2B, TOR1AIP1, TPBG, TPI1, TPM1, TPM3, TPM4, TPP1, TPT1, TRAM1, TRIM28, TRIM29, TRIM56, TRIP11, TRIP12, TRPM4, TSPAN3, TST, TTN, TUBA1A, TUBB, TUBB1, TUBB4B, TUFM, TUSC3, TXN, U2AF1, UBA1, UBC, UBE2N, UBXN4, UFL1, UGDH, UGGT1, UGT1A6, UGT2A1, UNC93B1, UQCRB, UQCRC1, UQCRC2, UQCRFS1, UQCRQ, USP5, USP9X, UTRN, VAMP2, VAMP8, VANGL1, VAPA, VARS1, VASP, VAT1, VCL, VCP, VDAC1, VDAC2, VDAC3, VIM, VPS13C, VPS9D1, VTI1B, WARS1, WDR1, WFS1, XRCC5, XRCC6, YARS2, YBX1, YBX3, YIF1A, YIPF3, YIPF6, YME1L1, YWHAB, YWHAE, YWHAG, YWHAH, YWHAQ, YWHAZ, ZDHHC13, ZMPSTE24, ZNF185
